Paper: PMC10537058
Gene lists read by software from the paper's tables and supplementary files (Rummagene). Names were converted to human gene symbols, whatever the organism studied; row order is not kept.

Column: toxins-15-00537.nxml--Gene
Caption: dehydrogenase (GAPDH), and the primer sequences used for the quantitative assays are provided in **Table 1**  The Gene Sequence InformationMMP2MMP9uPAuPARTIMP-1TIMP-2PAI-2COL-ΙFNIL-1βIL-6TNF-αIL-10GAPDH
Genes (8): FN1 GAPDH IL10 IL6 MMP2 MMP9 SERPINB2 TIMP1
